Paper: PMC6070022
Gene lists read by software from the paper's tables and supplementary files (Rummagene). Names were converted to human gene symbols, whatever the organism studied; row order is not kept.

Column: vmrr-6-193.nxml--Gene_s
Caption: 20, 25, and 32 positioned within or in the vicinity of 24 different genes (**Table 2**)  Summary of the SNPs and nearby candidate genes identified in six genome-wide association studies of canine hip dysplasia and other related traits in reference breedsEVC, EVC2PTPRDCOL15A1MAGP1REG3APARD3BPON2FN1PGM2EPHA3, EPHA6, PCNPTRIO, SEMA5A, SLC6A3, FGF12SRCKSR2TRIOSHC3, SEMA4D, OMD, OGN, PHF2, BARX1, ZNF677OTOG, SOX6, SAA, MYOD1, SERGEFLAMA2KLHL17NPHP4LRR1PTGDRLTFPBX4CILP2GDF15LSM4INSL3NWD1CHERPCIB3INPP5DLOC100688622SPP2ASB18IQCA1COL6A3HES6LOC487839
Genes (31): ASB18 CHERP CIB3 CILP2 COL15A1 COL6A3 DRC11 FN1 GDF15 HES6 INPP5D INSL3 KLHL17 KSR2 LAMA2 LRR1 LSM4 LTF MFAP2 NPHP4 NWD1 PARD3B PBX4 PGM2 PON2 PTGDR PTPRD REG3A SPP2 SRC TRIO
